Paper: PMC13651641
Source: Rummagene, which extracts columns of genes from supplementary tables. Genes are given as human symbols even where the study used another organism, and not in the table's order.

Column: mmc1.docx-1-Point
Genes (8): C9, C5, C12orf57, C7, C4A, C3, C2, C6
